Paper: PMC4930874
Source: Rummagene, which extracts columns of genes from supplementary tables. Genes are given as human symbols even where the study used another organism, and not in the table's order.

Column: or-36-02-0613.nxml--Marker
Caption: des-γ-carboxyprothrombin (DCP), lectin-bound AFP (AFP-L3%), osteopontin (OPN), glypican 3 (GPC3) and Golgi protein-73 (GP73; **Table I**)  Diagnostic value of current biomarkers for HCC compared to AFPDCPAFP-L3OPNGPC3GP73
Genes (5): ACE AFP GOLM1 GPC3 SPP1
